Paper: PMC9662945
Source: Rummagene, which extracts columns of genes from supplementary tables. Genes are given as human symbols even where the study used another organism, and not in the table's order.

Column: ccr-21-3347_supplementary_table_s2_suppts2.xlsx-AiolosTreatment-Control_11-Gene_Symbol
Caption: Click here for additional data file
Genes (168): PTBP1 HDAC2 H1-2 IKZF3 CSTA CORO1A KRT78 SNRPD2 RPL13 S100A7 CASP14 DDX17 HNRNPM ANXA2 KPNA2 ALB RPS18 RPS2 SYNCRIP GATAD2A HDAC1 SERPINA12 PPP1CA RPL23A EEF1D PPIA RBM25 CTSD HNRNPU FLG2 MKI67 S100A9 ELOB HNRNPL KDM1A HNRNPA1 SMARCC1 CHD3 KRT9 RPS14 RPS11 XRCC6 RPL23 RBMX HNRNPK PRDX1 RPS24 H1-3 HMGN2 KRT3 TGM1 SAP18 H1-4 CAT S100A8 NUDT21 CBFB EEF1G SNRPB TRIM28 BUB3 EFTUD2 PARP1 PKM NPM1 PRPF19 RPS7 RBBP4 SLC25A5 HSPA5 KRT6B MBD2 KRT2 HMGA1 SFPQ KRT5 DDX5 HNRNPA3 RPL5 RUVBL2 RBBP7 TGM3 RPS25 KRT85 MTA1 HSPB1 LDHA CALML5 KRT77 POF1B SERPINB12 FBL HNRNPA2B1 PSIP1 HSPA9 KHSRP KHDRBS1 KRT6A GFAP LCN1 TAF4 ILF3 GAPDH DHX9 TAF9 CDSN NOLC1 DSC1 TRIM21 IKZF1 DCD EEF1A1 HMGB1 SERPINB3 CPSF1 KRT1 PARK7 KRT73 NONO DDX21 HSPD1 DSP HSP90AA1 TXN IKZF2 HSPA8 ACTG1 KRT4 KRT16 RPL36A PRDX2 KRT14 RUVBL1 KRT17 SNRPE CACNA1C KRT10 KRT80 RPL24 MTA2 ARG1 DSG1 RPLP2 ACTL6A NUCLEOLIN DDX41 AZGP1 ILF2 TAF5 CHD4 NHP2 JUP ENO1 TOP1 TBL1XR1 ACIN1 RPL12 RPL28 TAF6 SBSN PRSS3 TUBB4B FLG SNRPD3 H1-5 CBX3 FUBP1 SMARCD2

Column: ccr-21-3347_supplementary_table_s2_suppts2.xlsx-Sheet1-Unnamed_3
Caption: Click here for additional data file
Genes (120): PARP1 SAP18 RUVBL1 RBM25 HSPD1 RPS7 LDHA ACIN1 XRCC6 HNRNPK IKZF3 HMGA1 CHD3 RPL5 MTA1 SFPQ RPL23 RPL12 CHD4 NONO MBD2 TAF5 TRIM21 TBL1XR1 SMARCD2 RPS11 HNRNPA1 KRT77 RUVBL2 DDX5 RPL28 HNRNPM H1-5 RBMX HMGN2 CTSD CBFB HMGB1 FUBP1 HNRNPA2B1 HDAC2 RBBP4 H1-3 EEF1D DDX41 SNRPE H1-2 BUB3 SLC25A5 ILF2 RPL24 RPS14 FBL GATAD2A RBBP7 ACTG1 TOP1 PRDX1 KHSRP HNRNPL NUDT21 NUCLEOLIN MTA2 CORO1A PTBP1 NOLC1 GAPDH SYNCRIP SMARCC1 ENO1 TRIM28 RPL13 PSIP1 PPIA CACNA1C KDM1A DHX9 ELOB RPS25 RPLP2 NHP2 SNRPB HSP90AA1 RPS24 HSPA9 KPNA2 SNRPD2 CPSF1 EFTUD2 NPM1 ACTL6A HDAC1 TAF6 RPL23A KHDRBS1 HNRNPU TAF4 DDX17 KRT85 ALB DDX21 ILF3 RPS2 H1-4 TAF9 HSPA8 PPP1CA HSPA5 EEF1A1 PKM CBX3 EEF1G IKZF2 MKI67 PRPF19 IKZF1 DCD TUBB4B HNRNPA3 RPL36A
